Paper: PMC11733651
Source: Rummagene, which extracts columns of genes from supplementary tables. Genes are given as human symbols even where the study used another organism, and not in the table's order.

Column: gs-13-12-2253-supplementary.pdf-0-Gene
Genes (12): ACO1, ACVR1B, IGF1R, LANCL1, NR2F1, PDGFRB, PGRMC2, PPARA, S100A11, SEMA3G, THBS1, TNFRSF18
